Paper: PMC4484807 (part 2 of 3)
Source: Rummagene, which extracts columns of genes from supplementary tables. Genes are given as human symbols even where the study used another organism, and not in the table's order.

Column: pone.0131459.s009.xls-Sheet0-2000-2014_QIAGEN_All_rights_reserved
Caption: regulators identified by IPA were essentially the same as reported for the virus challenges (**S9 Table**)  Upstream regulators identified by Ingenuity Pathway Analysis for genes found to be differentially expressed between M. haemolytica and controls.Activation status refers to the Control group.(XLS)  Click here for additional data file
Genes (1722): SP3, LTBR, STUB1, PIK3R2, MAPK1, IL22, NTRK1, ARHGAP21, SPDEF, IKBKB, CPB2, SYK, TRADD, KLK8, C1QA, SSBP2, IKBKE, AKR1C3, BAK1, INSR, RUNX3, ST14, PIP5K1B, ZBP1, CASP10, HS6ST1, STAT6, IRAK1, NCOR2, PSMD4, LTA, NCF4, CXCR4, BAG6, VIPR1, PBX1, ABCB4, GH1, HIF3A, TAC1, IGF2R, KLF2, LRP8, HOXC9, NFAT5, IL33, FGF8, TICAM2, DHCR7, LAT, APOH, IRF6, IL32, ITGA2, MAT1A, MECP2, GPC1, PTAFR, KLF5, POU2F2, CD9, LPAR3, DNMT3B, CREM, TBX5, PARP9, PILRB, FGF3, MUC2, MAPK11, CACNA1A, TNIP1, CSF1, PIM3, IRF3, NKX3-1, CNTF, TNFRSF4, ADCYAP1, RET, SOD2, SOX3, ISG15, PRDM5, PELI1, ZMPSTE24, CLEC7A, LCK, GIT1, EPAS1, MMP12, IL17A, PPP1R1A, CD300LD, SMPD1, EOMES, SLC16A1, CLDN6, PLCG2, PTEN, NLRC4, RC3H1, NTRK2, NR3C1, ROCK1, MYOCD, NOS2, TLR10, SAV1, SUMO1, EN1, GIP, CADM1, TNFRSF14, IL10RA, FBXO32, THBS4, DEK, IL15RA, PTK2B, VGLL3, SLC7A5, DNMT1, CD244, HNRNPA2B1, TLR7, BAX, IL25, CDK2, CRKL, TEAD4, TCF7L2, CYSLTR2, EDN3, TXN, BRD2, TET2, GLIPR2, HNF4A, CAMK4, PPP2R5B, F10, XCL1, TNFSF4, ATG16L1, FGF10, ZNF350, RARA, CD70, ERBB4, KMT2D, PTPRC, ARNT, NEUROG1, AIMP1, RNASE2, PMP22, PRDM1, RETN, ATF4, INPP5D, HEY2, IL17B, DDR1, HBEGF, KIR2DL4, DYSF, TRIM38, PRKCE, BCL2, ADRA1D, STAP2, PTGER1, ZNF528, STK40, NT5E, TRPV4, CYB5R4, NR4A2, EDNRA, PAX3, NUMBL, ARNT2, PIAS3, TBP, PIM2, ZP3, KLF4, PLA2G4A, SLC25A13, RHOJ, TP53BP2, USP18, TNFRSF1B, LAT2, CXCL1, RIPK2, VTCN1, LECT2, YWHAE, ERBB2, PARK7, TLR3, SMPD2, MAD1L1, SUMO3, S100A4, ARID5B, VPS26A, A4GALT, STK3, NDN, HFE, DPP4, ADAMTS1, CLDN2, TNFSF13, SLAMF7, EGR4, PRKCA, SPHK2, CTBP1, CCN2, PAX5, SRC, LAMB2, NLRP12, CLIC4, SELP, SAMSN1, EIF2AK3, PLA2G5, SUPT16H, NFIX, SMURF1, STAG2, EFNB1, RAD9A, HERC5, SEMA3F, KLRB1, RLN2, TLR2, BIRC3, JUN, TCF3, CRY1, SEL1L, MAVS, S1PR2, LCP2, COL1A1, SLC13A1, EPOR, GAS6, CXCL2, HIF1A, IFNGR1, CD24, ITGB2, ZNF385B, TP63, ETV4, IFNA6, MLST8, PRKAA1, ZBTB17, PTMA, STAT1, MRTFA, CCL4, MLANA, SOCS1, TNFRSF9, MBP, GNAQ, TRIB3, UCN, TGIF1, HLA-C, POPDC2, HDAC4, IFNA10, MRTFB, ADA, TFEC, RAG2, TCIRG1, TMBIM1, PROC, P4HB, NEK7, HSPB1, ITGB4, LOX, RGCC, AGTR1, CDKN2A, TNFRSF6B, TNF, HDC, N4BP2L2, C7, MYB, TLR9, ZC3H14, TNFRSF18, TNFRSF25, MAP3K2, TRIM8, DUSP1, GFER, STK4, IL18R1, RGS10, HSPD1, NBR1, IFRD1, CDH2, KDM8, APCS, CHUK, CNR2, TPSD1, FBN1, MAP3K7, HOXA9, DTX1, HRH3, STAT2, AKT1, CXCL5, MAP2K1, AHSG, AFAP1L2, MMP3, IL19, TF, CGA, TAF12, MVP, TUBB1, CD47, UBA7, IL12B, NR1H3, CLEC11A, F2R, SPI1, JAG2, LDLR, PI3, CD247, CXCL3, PARP1, VIP, SAA1, CORT, OBSCN, MGP, IL12A, SEMA4A, SCX, NFE2, ALPL, IL5, TNFAIP3, NACA, STX11, HMGA2, TIRAP, DVL2, ACSL5, FHL2, NOD2, FLT1, TFF2, PDLIM2, THBD, MOG, PF4, EFEMP1, ELN, RETNLB, CD200, RUNX1T1, HAVCR1, RAC1, CHRNA1, FCER1G, HOXB7, PDE4A, TREM1, HDAC6, APBB1, ATP2A1, TWIST2, MAPT, SUMO2, ATP7A, TXK, PGR, BMPER, FOSL1, CYP2J2, PELI2, PAX2, HRAS, FANCC, GDF2, IL36B, TRIM21, S100A8, ID1, HSP90AA1, ZNF300, ABL1, NCOA3, MAPK8, LIMS1, SFN, TGFB1, FN1, TNFRSF11A, BTNL2, MZB1, ABL2, MB, CDCA7L, CD160, LEPR, SPARC, C3AR1, SPTLC2, CD14, KCNK9, IL2RA, NOTCH3, RARRES2, LBP, IFNAR2, CD8A, FSHB, JAK2, CEACAM3, TGFA, CD44, YWHAZ, IL2, SASH1, TNFRSF1A, ELF4, HMGB1, LAMC1, IFNAR1, TERT, FABP4, WFS1, SCAP, CXCL16, TYRO3, HDAC2, GAST, IARS1, TAT, TRAF3, MTHFR, AZU1, SIGIRR, IFNA17, ROCK2, EGLN1, NPPB, CHRM1, SKIL, ADAM8, PTPRJ, PTGER2, TRAF6, WWTR1, RNF31, CTBP2, LGALS9, CALR, NFATC1, HOXC8, ESR1, IL1RAP, FGF13, SNCA, PPRC1, PRKD1, EIF2AK1, CLOCK, ADORA2B, MST1R, GNB2, BRD4, B2M, FSTL1, ARRB2, PHB1, RHOA, ZFP64, CSF3, ZC3HAV1, P2RY6, LAMA2, MAP3K8, USE1, GNA14, IFI16, DNAH8, STAT3, TARBP2, SOCS3, SERPINF1, KLK5, HTT, TRB, ADAMTS12, F2RL3, SMARCB1, CCR5, SOX4, DDB1, TNFSF13B, HGF, IL18, CMKLR1, FUT8, ADRM1, MAPKAPK2, ACE2, ARF6, GSTA4, PPARG, DAXX, PDPK1, PML, GHRHR, NCR3, AZGP1, EN2, RAF1, GRM5, SPON2, PDGFB, PAEP, DNMT3L, CNR1, FLII, IL20RB, ZNF429, DICER1, TXNDC5, GNA15, SP1, IL27RA, TLN1, IGFBP4, LYL1, NPM1, SCGB1A1, GLIS2, JAK1, ZNF85, CETP, HAND1, COCH, MUC1, CCR1, TSC2, GNA13, CDKN1A, SHH, DHX9, IFNLR1, DKK1, SH3KBP1, MEP1B, TNFRSF12A, BHLHE41, FOXF1, FGG, IL37, MED1, MAP2K2, EFNA1, CNOT7, THY1, GPX4, LILRB1, BBC3, SERPING1, IL12RB1, FASLG, TP53, FUT4, CREBBP, PDGFRB, BIN1, NR4A3, LRP1, BSG, BID, BPI, TMOD1, MARCHF2, ABCD2, GAL3ST1, LPIN1, CDKN3, NKX2-5, GIMAP1-GIMAP5, PPIF, SMAD4, PRKACA, ADIPOQ, HNRNPK, CABIN1, ITGA1, IL17D, RASGRP4, HAO1, E2F5, IL26, VDR, TEF, BACH2, PFN1, GAB2, TNC, EHF, IGFBP2, IL1B, CTLA4, CLU, OSCAR, S100A6, MYC, TSPO, CEBPD, FGF1, TFDP1, ACOD1, EGR1, CARD9, CD86, LPA, LAIR1, IFNE, SPRY4, TMEM9B, ULBP1, SPHK1, PTPN6, AJUBA, MET, MMP1, BDKRB1, YBX1, CBX5, ZAP70, NOS3, PADI4, CTSC, ANXA2, PROCR, PIK3R1, NTN1, IL6ST, CXCR2, NOTCH4, BMP7, KDM6B, NOX4, ESRRA, CD7, APOC3, EMP2, KLRD1, RPSA, IL22RA2, LY9, SMARCA2, TNFSF9, BCL10, PTK2, PATZ1, IRF5, SLC40A1, ABCD1, OSM, SLPI, NRTN, IGFBP7, NPC1, FGFR1, PGK1, TWIST1, HOXB4, SCUBE3, FGF4, MGAT5, PPP3CA, CFLAR, KRT19, STAT5A, RBL2, HTR7, ARG1, MIA, CD81, CD28, E2F2, LEF1, ELK1, PROX1, CAV1, IL23A, PTH, TFRC, IFIH1, TGFB2, ADAM17, SNAI1, CCL19, PIM1, CR1L, SCARB1, BPIFA1, IL7, BCL11B, TYROBP, ACKR3, EGR3, E2F3, LMO2, FZD5, TCF7, EPHA2, KRT14, DDB2, IGF1, RASSF8, ADAM9, FGFR2, SQSTM1, PRKAA2, CD40LG, BNIP3L, NR1H4, CMA1, GFI1, KLF15, ALOX15, ODC1, RAB10, SIRT3, YY1, IKBKG, FCER2, IRF2BP2, SERPINC1, A2M, ADAMTS9, FOXO1, SMAD3, RFX1, PRKCZ, HSF1, BCL3, TARDBP, HOXD10, KITLG, SRF, LILRB4, PHLDA1, MSR1, CLDN7, DCN, TLR6, DEPTOR, NFYB, CDH11, GPS2, FOXC2, FAS, CD209, RAB7B, ENPP1, KDM2B, CARM1, ATM, RIPK3, ZDHHC7, NAMPT, ZNF431, PTHLH, ERG, RIGI, TFAP2B, CTSB, SLAMF1, ITGB3, LCN2, MERTK, GNLY, PLK4, NKRF, PITX2, C5AR1, DIDO1, C3, COMMD1, DGAT1, WNT1, TNFSF15, ZNF100, PPARGC1A, SLA2, PODXL, HAND2, KDM5B, FLT3, PPARD, FOXM1, MNT, SELPLG, IL3, MEOX2, TGM2, AXL, WWOX, APP, PRL, ADORA1, KRT5, GPX1, NR4A1, COL18A1, EIF4E, BHLHA15, FRS2, SIM1, MMP9, IL18BP, BCL2A1, IRAK2, EFNB2, CERS6, GSK3B, CDC73, SARM1, LEP, IFNL3, NTN4, GNB5, TIMP1, MYOD1, PFKFB3, MAP3K1, CRP, SIGLEC11, ITGAV, CIITA, BSCL2, RBM5, DIRAS3, AKIRIN2, IL2RG, RALBP1, DMD, IL24, IRF8, MEP1A, APC, PLG, PPBP, HNRNPAB, NME3, REL, ZNF708, TRG, CYP1B1, RPRD1A, VEGFA, CCNA1, TNFRSF8, IFNB1, SLAMF6, ERN1, IRF4, TNFSF11, CASP1, CEACAM1, NPPA, IL36R, DLL4, IL17RA, TMSB4X, PRKAG3, IRAK4, SFTPD, EBF1, ALDH2, MTOR, CLEC4G, DAB2IP, PIAS1, FOS, EPO, BMP6, USF2, CIP2A, EGFR, ADM, DUSP16, RUNX2, PTPN12, ZBTB7B, PLP1, IGF2, ATP8A2, ADAMTS5, IL6, TGFBR2, GNB1, CBFB, SENP6, TIAM1, RSPO3, HTATIP2, SMAD7, ACVRL1, PLK2, ATXN3, SASH3, FOSL2, MAPK10, BST2, PLAU, TNFAIP2, RARG, TAC4, ANKRD42, OPRM1, ANGPT2, ALOX5, EPHX2, NRAS, NKX2-1, COL6A1, HSPA5, AIM2, DNASE2, ANG, LPAR1, MMP14, TICAM1, NFATC2, IRF9, RPS6KA5, LGALS3, JUNB, CRH, CYLD, CD163, RXRA, SENP1, PCDH11Y, CD300LF, SPP1, FBLN2, CXCL9, CCND2, OSMR, FGF16, LTF, APAF1, CYP27B1, GFI1B, IL1A, SMYD5, FGA, SLC29A1, ZNF217, MSX2, IFNA2, SLC20A2, F3, NQO1, RAB1B, TAL1, ETS1, PLAA, DHCR24, SP7, PLPP3, MST1, CD5, C5, EPHB6, INHBB, NFKBIE, SIRT1, S1PR1, CHRM4, CARD8, NRG1, DDR2, EDEM1, SATB1, ALB, FCER1A, IFNA4, UXT, CD3E, MITF, ACTA2, ATF1, EZR, BMP4, NEK6, TCF4, MKNK2, PRKCD, GPD1, GAPDH, PAXIP1, ERVW-1, NCF2, SYVN1, GATA2, VAV1, TLR8, NFKBIA, JAK3, PLAT, ITK, INHA, UPF2, TIMP3, IL6R, DGKZ, MAP2K6, CCL3L3, NLRP3, FAT1, CD276, FANCA, IL36A, FYB1, IL33R, ID2, PPP1R14B, PTGES, SLC22A3, CCN5, NFKBIB, FOXP3, CD46, ICMT, HAVCR2, CD2, ORMDL3, NRIP1, KDR, TBK1, HMGA1, CEBPA, MMP2, CASP3, RXRB, MAPK9, CCL3, KNG1, INHBA, IL21, IDH2, FAM3B, SREBF1, TRPA1, CYP11B2, ZC3H12A, MED28, ATF2, GPR132, IFNGR2, PYCARD, JAG1, APLN, NFE2L2, PLAGL2, BCL6, TFEB, CDK9, SERPINA3, BDKRB2, TFCP2, SLC2A1, CCL21, CD19, ATG7, UCP2, KIDINS220, HSPG2, RAC2, GDF9, C1QBP, SIN3B, WAS, CCK, KDM6A, TNIP3, ADRB2, CD93, LIPE, CDK6, FLT3LG, GLI2, IFNA16, CTSS, PDCD4, COL2A1, SKAP1, CXCL8, RNASEL, CHGA, HOXA10, HLX, ZNF254, RB1, CSK, CHI3L1, ALDH1A2, IL1R2, ADRA1A, STAT4, OTX2, PAX7, BMP2, HHEX, CD38, CXCL12, LGALS3BP, WDTC1, IL1RN, SBDS, ITGB6, OGA, TGFBR1, TRIM24, DNAJB6, LRPAP1, KDM5A, RELB, ITGB1, MYBL2, PTX3, NRF1, PTP4A3, PIK3CD, CX3CL1, ELAVL1, HRH2, CALCA, ARRB1, NRG2, BTRC, HIC1, TRAF2, GMNN, MARK2, IL1R1, LMNB1, ING4, PGF, PPARA, SNAI2, EGR2, RAMP1, HOXB8, KEAP1, MAPK7, TNFSF14, MKNK1, IL9, CD4, CD180, GMFG, ELK4, THBS1, IRF1, ID3, P2RX7, PAK1, NPR1, TP73, IFNK, PSMB10, CRYAB, NOX1, IL27, DGAT2, SOD1, AGTR2, FKBP1A, MKX, F2, CD200R1, SIGLEC1, BAG4, SPRY2, BGN, FABP5, FLI1, PNPT1, NKX2-3, CAMP, F2RL1, CTNNB1, NR1H2, COL11A1, IFNG, LTB4R2, LGR4, ADRB1, KRT17, PTH1R, MTA1, PPM1A, TLR4, PTGS2, PTPN11, TFAP2C, GRN, GPI, PPP1R1B, MEF2C, MYOC, RCE1, CSF2, HEY1, GJA1, MMP13, ABCB1, IDH1, HOXA7, CCL18, GNAI2, VHL, TLR5, CCL11, HSF2, IGF1R, PLAUR, AGER, ZNF148, LPL, SEMA7A, RORA, AATF, SOX12, SULF1, TEK, GHR, BRAF, L3MBTL1, NELFB, IL11, FZD9, EGLN2, OLR1, HLA-G, TANK, ESR2, AHR, ITGA9, ETV5, PTGIR, ATP2A2, CLEC6A, ITGAL, CCL5, TAF4B, SFRP1, PBX2, IRF7, MYBPC3, GFRA2, PKD1, PLN, RUVBL1, ZNF665, RHO, S100B, SPINT1, EBI3, XDH, NREP, LDB1, SMAD1, PRNP, GPER1, WLS, ULBP2, PCBP2, RAG1, RORC, MYCN, HBB, RAB7A, PAF1, XBP1, CREB1, AGT, SMAD6, CYBB, SPIB, TYR, IL15, NUPR1, MPO, CYP2E1, SH2B3, CXCL11, NFKB2, CD36, DEF6, SOX1, STK11, TRPM2, RRM2, B3GNT2, ELOVL5, CASP8, PPP2CA, CXCR3, COL4A3, IL10, CALCRL, CYBA, IKZF1, ENG, BMPR2, SMO, GJC1, RBL1, XIAP, SOX11, TREM2, PIK3CG, ARID5A, TAF4, TSC22D3, YAP1, POU2AF1, TNFSF10, IHH, PLCG1, BTK, LOXL2, MAP2K7, STAT5B, TRIM32, SFTPA1, MAPK13, ERBB3, CLEC4M, LRP6, AVP, INS, SULF2, ELF3, NODAL, SSRP1, HMOX1, NR2F2, ECE1, IL36G, ALOX12, SOX2, NPC2, LUM, ZFPM1, MMP7, HRG, EGF, PIN1, NFYC, PRKD2, ITGAM, BCL2L11, IL17F, S100A7, TCF12, FADD, IRAK3, SIN3A, EFEMP2, CD40, ATP2B2, IL12RB2, CD69, NEDD9, ZNF91, LYN, EIF4G2, HOXD3, PRTN3, BECN1, ANGPT1, IL18RAP, IFNL1, LMNA, ZEB2, NFKBIZ, VIPR2, CXCL10, CRK, FCGR2B, NOD1, ELF1, AXIN1, VCAN, FUT7, RNASE1, CASP4, NR3C2, IFNW1, HDAC3, OTUD7B, TRA, IFNL2, MARCHF8, ZBTB16, THRB, STING1, IGF2BP1, MAP3K14, MTTP, CEBPG, PDX1, JUND, MIF, TAS1R3, ADORA2A, MAML1, ETS2, IBSP, RELA, GHSR, COL9A1, ITGA5, MEIS1, TGFB3, EP300, ZFYVE9, NDUFA13, TSLP, S100A9, ADAM15, POMC, IFNA21, SMARCA4, TRAF3IP2, CCL2, SHC1, PROS1, PRRX1, ETV6, CA4, IDE, GAB1, SMAD5, FYN, NXF1, ATF6B, HSP90B1, BIRC5, FOXO3, C1QTNF12, ATN1, ICAM1, TTR, LAMA5, IFNA14, TFAP2A, CRY2, PROK2, NFKB1, PTGER4, CUX1, ERC1, MADD, BDNF, NFYA, CAT, IRF2, ATF3, KLF1, IFNA8, RARB, TNK1, LITAF, ILK, H2AX, DDIT3, CCND1, DOCK8, FOXO4, TNFRSF10B, KCNMA1, CUL4B, ALKBH5, CISH, GATA3, EIF2AK2, ZNF43, ITGA4, LPXN, BCL2L1, CD33, LIF, DNM1, PLA2G2D, IL4, KRAS, HYOU1, TRIM63, LGALS1, CREB3L1, THPO, VIPAS39, MED13, IREB2, ITGAX, TAB1, NCOA2, MYD88, GRP, F7, ATF6, TSC1, CXCL6, MMP8, TOLLIP, SMAD2, LIMS2, INSIG1, CSF3R, CDKN1B, PLA2G2A, ABCG1, CEBPB, GTF2I, BRCA1, TNFRSF11B, MTA3, HSD11B1, PDE5A, ACKR2, APOA1, MAPK3, SERPIND1, PDGFC, SIRPA, E2F4, RPL13A, IL36RN, PRF1, RYBP, SF1, KIT, PSEN1, SERPINE1, KRT10, CTF1, EPHB4, MAPK14, PHB2, UNC5B, IGBP1, HNRNPU, GNA12, PLAAT4, SH2D1A, RBPJ, ACTB, ACVR1, CD8B, TYK2, CMIP, SERPINH1, IFIT2, HEXIM1, AOC3, SPRY1, NCR1, PTGS1, SCD, MAX, NGF, HOXC6, CBLB, FCGR1A, CLCA2, EZH2, IFNA5, GATA4, CYCS, MXD1, SLC9A3, HNF1A, IL13, CBX4, GLI1, CD80, RUNX1, PARG, LY96, PRMT2, NLRC3, AR, DUSP10, CD48, PLAG1, IGFBP3, LTB, CD274, HLA-B, TXLNA, COL17A1, MAP2K4, PIK3CA, IL20, CIDEA, MBD3, TSC22D1, FGF2, PRKG1, GDNF, WNT3A, MTPN, BUD23, CTNNAL1, FOXA2, PDCD1, DOK1, CBL, CTSZ, CARD11, EDN1, E2F1, LPAR2, PLA2G10, TIGIT, JUP, PADI2, POLR2A, SELENOS, ELANE, LAMP1, GATA1, IL10RB, CFTR, RPTOR, ADRA1B, POU5F1, HAS2, FOXA1, CD300C, MAP2K3, SOAT1, ROR1, VTN, HDAC1, RIDA, MARCO, CNTFR, IRS1, USF1, NOTCH1, CCN1, FCGR2A, IL17C, EIF3E, PECAM1, CEBPE, WT1, APOA4, S100A10, ICOS, VCP, SELL, APOE, TMBIM6, NOG, SST, IFNA7, TBX21, NFATC3, TFAP4, PRKRA, WWP2, ADAM10, KDM4C, AKT2, CCR2, ANXA1, ABCA1, SLC16A3, PRKCB, MRC1, C9, PRKCQ, P2RX4, DGCR8, TNFSF12, WNT5A

Column: pone.0131459.s007.xls-Sheet0-2000-2014_QIAGEN_All_rights_reserved
Caption: controlling these processes were the same as those identified for the BVDV challenged animals (**S7 Table**)  Upstream regulators identified by Ingenuity Pathway Analysis for genes found to be differentially expressed between IBR and controls.Activation status refers to the Control group.(XLS)  Click here for additional data file
Genes (983): CCR2, CKLF, PLCG1, FAS, OPRM1, NOTCH1, EGFR, NTRK1, VHL, POMC, PPIF, IRAK4, IFNB1, IKBKB, RND3, BAX, KDM6B, IFNAR1, WT1, PPARA, CD28, BMP10, MAPKAPK2, NQO1, CDK12, PDE6B, ARNT, NFKB2, APAF1, EBF1, MAP2K6, NREP, TWIST1, EPHX2, CYP27B1, ZDHHC2, KCNIP3, ONECUT1, ZSCAN1, CCL18, RARB, IL11, RHOA, DSP, DRD1, IGF2BP1, AVP, SOX4, IFI16, F2, FADD, IL12A, IGFBP4, NLRP12, CD5, AR, PRKDC, CTBP1, FOSL1, IL4, SLC13A1, COL18A1, STING1, NPR1, ADAMTS5, MAP2K3, CD14, SIRT1, IFNA21, TAT, NFYB, KCTD11, PGR, PLK2, COL1A2, STIM1, TNFRSF11B, ERN2, TP73, SIN3B, SIGIRR, FZD9, MAPT, PAX5, CXCL10, ALDH2, SCUBE3, STAT5A, SCARB1, MRTFA, PARP1, RAP1B, CRH, PBRM1, RASGRF1, PLAG1, WNT5A, RUNX1T1, IKBKG, ADA, SLC22A3, KEAP1, MAP3K8, MAPKAPK3, AP2A1, PKD1, SBDS, ETV4, CYLD, CD24, IL2, SMARCA4, APP, MTPN, STAT1, DNAH8, HTATIP2, NR4A3, RAC1, RACK1, CREB3L1, PPP1R15A, SMARCE1, PROC, IRAK3, ITGB1, ELAVL1, TRPV4, JUNB, INS, LRPAP1, RAF1, EIF4G2, ANG, CRTC2, SOX18, ULK1, MTA3, RNASE2, LOX, LCN2, RUNX3, TMBIM6, SIN3A, GFRA2, EGR3, TXN, CIP2A, ITK, PAXIP1, ABCA1, TNFRSF18, SOX11, IFNLR1, HSPA5, CLEC11A, HSF1, PRKAG3, YBX1, PPP3CA, NR3C1, NRIP1, CYP2E1, TLE1, IRF5, SNAI1, AGER, GCG, TAF4B, ERG, LAMC1, B3GNT2, TRAF3, ATF4, SERPIND1, HDAC2, NLRP3, EHF, ADCYAP1, SUMO3, MED28, DACH1, UBA7, MKNK1, IREB2, MEF2C, MLST8, HSD11B1, IDH1, SNCA, MPZ, TMBIM1, TSLP, AMER1, FOXM1, AOC3, LTBR, RAB1B, TNFSF10, IFNA8, TICAM1, CXCL6, SMARCB1, SERPINF1, APBB1, PRDM1, NFKBIA, YAP1, PITX2, IRF2, MRTFB, IFRD1, TLR7, SP1, ATR, SCX, TGFB1, PTK2, SPTLC2, MXD1, AKT1, LGR4, CCKBR, FGF3, SFRP1, KLF10, ARHGEF28, SPARC, ACSL5, ACAT1, ATP2B2, SP6, JAK2, REL, TFAP2A, FOS, MITF, ETS1, PRNP, SLC16A3, TNFSF11, RGS2, MBD3, IFNE, PLK4, BMP6, CCN5, CDKN2A, TAC1, ACKR3, HBEGF, TGFBR2, F5, FABP5, ROCK2, TNFRSF1A, TFDP2, ACVR1, IL1B, PTX3, STAT4, CFTR, SP7, MAP2K1, PLAA, TIMP1, EN2, BCL6B, NFKBIB, IKZF1, AFP, IL1R1, ZNF217, ADRA1A, ASH1L, ABCB4, SMPD1, HDAC1, SHH, FBXO32, IFNA5, WNT3A, SRF, ARHGDIA, PSEN1, OSBPL8, ZNF350, SOD1, VCP, CSF3R, MYB, PPARG, FGFR2, SELP, ELANE, GHRL, ADAMTS1, SKIL, CCL2, ABCB7, H2AX, SMAD2, HDAC4, SAMSN1, IRF1, TSPO, NKX3-1, ZFP91, CCR5, FANCC, GLI1, CTBP2, IFT57, PIN1, IL13, AGT, IRF6, HMGA1, PTGS1, IL10, TSC1, GPBP1, EGF, IL19, ZNF326, KMT2A, COL9A1, AREG, PLG, VTN, THPO, CNR1, SPHK1, TNK1, ARID5B, NDUFA13, LEF1, AP2B1, TAC4, NFKB1, ATF2, LPL, OBSCN, TBX2, BRD2, SNAI2, LIPG, RIGI, MAPK1, IL15, SREBF1, TNFRSF1B, IL5, RALBP1, ENG, LMNA, NFKBIZ, BMP7, FASLG, SIX5, MECOM, CYB5R4, EIF2AK4, VIP, SFTPA1, SASH1, EPHA2, MAVS, CCL3, RETN, CETP, PRKG1, IFNA14, RBM5, BID, EIF2AK3, ESR1, FOXO1, BUD23, GDF9, TFEC, PLAU, CD40, BHLHA15, ESR2, IFNG, NRG2, DST, ERBB2, MMP9, TOB1, NUP107, GH2, NFATC2, ILK, TP53, DOCK8, IL12B, ANXA1, TP63, S1PR2, KRIT1, DDIT3, BMPER, APLN, CFB, DNMT3B, FOLR1, NPPC, LCP2, CLCA2, IGFBP7, ANGPT1, TNFAIP3, THOC5, TRIM28, TRIM24, ATF7, MAPK8, THBD, FOXO4, FOXO3, PDPK1, ATP2A1, MNT, SEL1L, XBP1, EP400, ACOX1, CYP1A1, POU4F1, LGALS2, LIPE, HMGB1, TLR9, NR4A2, DYSF, TNFSF13B, ABCB6, ITGA5, F10, XDH, HNF4A, MYOC, ARHGAP21, ERN1, ADORA1, FUT4, HGF, KITLG, BTRC, ATG7, LAMC2, JUN, IFNA6, IL6, A2M, IL17RA, CDK2, NFATC3, SH2B3, IRS1, SUB1, TRA, SPIB, IRF3, TCF3, CTNNB1, IRAK1, SST, YWHAZ, HRAS, NFATC1, NUCLEOLIN, CRY1, SMO, CALCA, CEBPA, ANGPT2, HOXA9, IRF7, NACC1, BIRC5, KDM6A, ATF3, THRB, ATF6B, NFYC, TSC22D3, COL6A1, CSF2, CEBPB, PDLIM2, TAB1, SUV39H1, DNASE2, USP18, MECP2, IL18, TNFSF12, FGF2, FABP2, AKAP13, IL17A, IL21, MAPK9, ADORA2A, SYK, TGM2, TGFBR1, TBXT, SLC29A1, TREM1, NCF4, LIF, FUT7, ISG15, CASP8, NOS2, INHA, DES, ADIPOQ, BDKRB1, MYC, FOSB, AGTR2, SP2, TFPI, POU2F1, PPARGC1A, LMNB1, RUNX2, HINT1, CLU, PML, GNA15, KLF2, NPC1L1, IL17F, UCN2, PLA2G2D, FBN1, SPRY4, GIP, KCNK9, TGFB2, NAB2, S100A6, TBK1, CHUK, EDNRA, CUL4B, PAF1, ID2, MAPK11, DEF6, HOXD10, USF1, JAG2, HOXA10, HMOX1, ATP8A2, CCDC80, P2RY1, JUP, RPSA, LILRB1, MYCN, CD247, EN1, APOC3, SOCS1, ID3, TBX21, BIRC3, E2F4, OGA, CCR1, SEMA7A, VEGFA, KRAS, MICU1, S100A4, LBP, OLR1, TF, ADAM10, ERBB4, CXCL12, SMAD4, ADRA1B, BCL2, IL1RN, IPMK, SP3, IGF1, HIF1A, KDR, PRKCZ, SERPINB2, MAP2K4, VGLL3, TNFRSF8, STK11, SOAT1, MIF, SPI1, IL12RB1, CLDN7, PRKCE, LYL1, KLF3, ALOX5, PTPN11, IGF1R, GRB2, TGFB3, TLR4, ZBTB7A, LAMA5, CMA1, UBE2V1, HMGN1, HNRNPK, PTGES, NGF, TNC, FLT1, THBS4, S100B, STAT6, TFEB, ID1, APOA1, PTGER2, IRF4, EGR1, PPP1R1B, BMP15, MIA, AMH, CSF1R, CRP, IL32, EIF4E, DPP4, PYCARD, ERBB3, GAB1, LEPR, RLN2, SAMHD1, RICTOR, HSPA9, IFNA16, REN, KLF5, HRG, RUVBL1, AXIN1, INPP5D, RARG, CNTF, NR1H3, MST1, HNRNPA2B1, AGTR1, LY96, CD38, GDF2, SF1, SERPINC1, IL24, EPO, LRP1, MYOD1, NRF1, GATA1, TSC2, PRDX1, KNG1, CTSS, IFIT2, MMP14, CACNA1C, SHC1, GNRH1, HEY2, TXNDC5, SRC, NCF2, GATA2, KDM5B, RFX2, BIRC2, UCHL3, CANX, TCF12, BCL2L1, IFNA10, RC3H1, TRIM21, RET, ALB, MYOCD, MAP3K1, HOXC6, ITGB3, CEBPE, ATIC, TACR1, GSK3B, IKBKE, EFNB2, TAF4, GADD45A, SFTPD, SOCS3, USE1, MFN2, IRF8, PAWR, SUMO2, TNFRSF11A, COL1A1, RGS10, TLR3, BMP2, EGR2, BGN, HOXC8, BNIP3L, ETS2, MEFV, FOXL1, ELF4, CD44, IL1A, FGF4, MMP12, PPARD, HLA-B, MTOR, ZMPSTE24, TERT, MBD4, CDKN1A, COL4A3, PRKCD, IRF9, NUPR1, RAC2, TICAM2, FGF1, NR4A1, OSM, LGALS1, COL2A1, ALDH1A2, TRAF2, EIF2AK2, JAK1, MET, SLC9A1, BRCA1, AP3B1, VDR, MZF1, BECN1, TWIST2, SELPLG, NPC1, SELL, NFIX, LUM, BCL6, IFNL1, IL7, ZNF224, LAMA2, INSIG1, SPDEF, GH1, EP300, RNASE1, CR1L, CSF3, JUND, HPSE, PTH, IFNA2, NPPB, P4HB, KLF4, C3, AHR, IL27, ITGAV, SYVN1, CHI3L1, E2F1, TFAP2C, NOS3, FOXP3, PDGFB, HTT, EIF4G1, CYSLTR1, SATB1, AKIRIN2, GPX1, IL10RA, ITGB6, H4C16, SLPI, SMAD7, JAK3, MDK, TFDP1, CBFB, GFI1, CAMP, CGA, ABCG1, DICER1, COMMD3-BMI1, IFNK, F2R, ADAMTS12, PLIN3, STAT5B, TIMP3, VANGL2, ADRA1D, GNB2, DIRAS3, ZBTB17, MAX, LEP, SAT1, F3, CNOT7, ACKR2, NR3C2, CD40LG, IFNAR2, IL23A, TFAP4, CXCL1, HOXD3, TLR2, KRT17, EPAS1, EPHB6, MAPK14, PLA2G10, PDGFC, FAM3B, DDR1, CAT, CDK9, PRL, HSD17B4, DIDO1, PGF, ALKBH5, PIK3R1, TFCP2, APC, MYD88, UHRF2, CDCA7L, NRAS, PARP9, CXCR4, ADM, NFE2L2, TP53INP1, HSP90B1, PRRX1, SLC2A4, IL3, PCDH9, EDN1, FCGR1A, STK4, CYP2J2, GNA12, RCAN1, TCOF1, CASP3, ANPEP, GLI2, ACKR1, NOD2, CSF1, PSMD4, RETNLB, ITGA2, PAX3, SMAD1, RELB, ZAP70, STAT2, DGCR8, MEOX2, IFNA4, CCND1, HNF1A, DMD, CCL5, TRIB3, INHBA, EZR, SMAD3, MAP4K4, RHO, CREBBP, PTGS2, CDK4, DRP2, YY1, EDEM1, PTEN, ADORA2B, SOX9, CCAR2, RCE1, GLIS2, NEUROG1, IL6R, LDLR, RUNX1, CREB1, ITGA4, WNT1, FN1, MYRF, APOE, ANXA2, COMMD1, GNB1, IFNA7, ELK4, BRD4, TNF, CCN2, TYROBP, NKX2-3, RB1, NT5E, NRP1, HAS2, HEPH, RELA, KLF1, SMARCD3, SERPINA1, CXCL8, INSR, SELENOS, CDK2AP1, FGF16, TARDBP, DCN, POR, TNFRSF4, RGCC, NRG1, GAPDH, ICAM1, TAS1R3, CARM1, HSPD1, KDM1A, ATF6, PIK3R2, TH, HEY1, LGALS3, IDH2, STAT3, BTNL2

Column: pone.0131459.s012.xls-Sheet0-2000-2014_QIAGEN_All_rights_reserved
Caption: M. haemolytica. However, differences were found among the most significant of the upstream regulators (**S12**)  Upstream regulators identified by Ingenuity Pathway Analysis for genes found to be differentially expressed between M. bovis and controls.Activation status refers to the Control group.(XLS)  Click here for additional data file
Genes (1229): SREBF1, CFTR, KCNN4, PIK3R2, IKBKB, SP3, TAB1, PTK2, GPR4, NOD1, SIRPA, NOS2, COL17A1, SERPINC1, TNFRSF18, TNFRSF1B, HDC, RIGI, FOSL2, EZH2, GAB2, IL13RA2, H2AX, CD44, TGFB1, CTLA4, FZD9, FERMT2, ANGPTL3, ERBB3, KLF2, WNT5A, NOTCH1, MYC, ADAM8, HMGB1, AGT, ATF4, LAT, CTSD, MAPKAPK2, NOS3, TWIST2, VIP, ARID5A, IFIT2, PHGDH, FOSB, KIR2DL4, KDM2B, SPARC, RARRES2, MGAT4C, TSLP, DYSF, SFRP1, CD69, MET, CTNNB1, CXCR3, HSF1, TICAM2, ABCB4, TRAF2, NCR3, CEBPA, PDGFB, WNT3A, THBD, USP18, SCUBE3, ORMDL3, TIAL1, CXCL12, PAK6, LTBR, TLR7, RPS6KB1, ACVR1, SMARCA4, IFI16, ERG, CBL, B3GNT2, TF, HRAS, GFER, HSD11B2, MAP2K7, MMP14, ZAP70, LGALS1, SENP1, IL2RG, CCN2, LEP, SMAD3, PON1, IL19, IL10RA, NFKBIZ, GPBP1, PGF, REL, PRDM1, IFNA4, LBP, MYOCD, FCER1G, ANGPT1, HOXC9, ADIPOR1, FST, TXK, P2RX4, PRKD1, HDAC8, NEU1, BGN, EOMES, SRC, FZD8, ITGB1, EFNA1, MTOR, KRAS, HTATIP2, TLR8, NFKB1, P2RY6, MMP3, IRAK1BP1, LDB1, SMAD1, IL27RA, PPP2CA, TGM2, CCL18, FUT8, NLRP12, FOXA1, EHMT2, RET, IFNA14, AKR1C3, NFKBIB, TNFSF14, PDE5A, HNF4A, CXCL11, RALBP1, NREP, DPAGT1, PRL, MSR1, APOA1, DDR1, CCL2, DHCR7, RAC1, KDM1A, BTN2A2, EGF, CIITA, PTPRH, GNB5, HDAC2, DNTTIP1, IL1A, SP7, ROCK2, MOGS, S100A12, FGA, MST1, TRAM2, PAK1, IFNA10, DUSP16, GPR87, NQO1, SEMA7A, ATF2, GAS6, ENG, SOX18, SPDEF, PTX3, BCL2, CYP2E1, KLK1, DLX3, CYP8B1, ETS2, LAMA5, LIPA, YWHAE, CYP7A1, SMARCB1, IL1RN, INSIG1, COLEC12, HDAC3, TNFSF15, MEOX2, SIM1, SIN3A, PKIA, FLT3LG, CDKN3, FCGR2B, P2RX7, FCGR2A, PTGER1, SMAD7, PYCARD, PLA2G2A, RARA, PTPRJ, CD274, NUMBL, SATB1, SMYD5, IGFBP3, IL5, NPM1, CTF1, LIPE, CLDN6, EPHX2, NRAS, SNAI1, MRC1, PRKCZ, FOSL1, HMGA1, XDH, PSMD4, ALDH1A2, IGF1R, MAP2K3, IFNA21, EIF4A1, IL11, ZNF184, NEDD9, GAPDH, TAF4, NT5E, ZNF366, LEFTY2, PTPN12, SCD, GADD45A, TREM1, PAX3, RUNX2, CD300LF, HERC5, MMP13, EDNRA, SOD1, CREB3, ARRB2, IL17C, FGG, STAT3, COL18A1, KLF10, SLC40A1, BMP2, CD200R1, DEF6, BMP7, IDE, PAK2, RXRA, PRLR, CD28, SMAD2, PPM1A, MYO5A, ITGAX, PGR, STK4, FSCN1, TGFB2, LOX, KRT3, FADD, LILRB1, ARNT2, TAGLN, ADA, NPR1, PRPF4, ATIC, ROBO3, KITLG, PLA2G2D, IL3, PRKCQ, PTH1R, BRCA1, SNTB1, AXL, IL17F, F2R, ALOX5, SFN, IFNA2, INSR, CASP8, MUC1, PBX1, BSG, CCR1, APOE, FGFR1, TIRAP, S100A4, SH2B3, BCL2L11, GC, TFCP2, PPARG, DNMT3L, ILK, THBS4, TFAP2B, CGA, CREM, NEDD4, COMMD1, RHO, KNG1, FOXM1, PSMD14, MAP3K3, CCL11, SIRT1, CD3E, HIF1A, INHBA, CSF3, TONSL, S100A7, RALA, GATA1, USP22, TNC, CEBPD, FAS, MMP7, NFE2L2, ZNF300, HTR4, MAP2K6, TRADD, PLPP3, NR1H3, ACKR2, FOXO1, RFX1, BMPER, WNT1, LYN, STK11, CAMK4, STUB1, RXRB, TNFSF9, PARP1, FGFR3, PARVA, LECT2, SPI1, ADRA1A, TERT, IRF9, PARP9, NFAT5, RORC, SCT, DGAT1, SLPI, ULBP1, MAPK3, LRRC4C, GBA1, DDOST, PLAA, FOS, IRF8, TRIM24, AFAP1L2, SFTPD, CCN5, HBEGF, LIF, MTPN, EBF1, HLA-A, IL17RA, ALG5, CMA1, CCNC, COL11A1, C5, POLDIP3, INPP5D, SIT1, AKIRIN2, NOX4, HSP90AA1, IFNG, BCL10, CXCR2, SPIB, GPX1, STAG2, PTGER4, PRR7, STARD3, GNB1L, CCR2, LCN2, FOXO3, RIPK2, CD80, JUNB, SCGB3A2, STAT6, SMAD4, PIK3R1, TMEM9B, IFNGR1, INHA, ENTPD5, MYBPC3, IGF1, ID2, FOXA2, ATP8A2, S100A8, IL7, CARM1, TRAF6, HEXIM1, CYBB, ANG, AKT1, MMP9, FGF7, NR1H2, CD151, DNMT1, IGFBP2, GPR65, SOCS1, PAX6, IFNA16, TNF, ZBTB7A, CLIC4, CDH2, LGALS3BP, RAP1B, PRKCA, TRIM63, CDKN1A, BACH2, PPP1R1B, SRPK1, TNFAIP3, PLK2, HTT, MEP1A, MAPK12, RLN2, CCL5, IL6, PTMA, PDPK1, CD40LG, SRSF2, TIMP4, ADRA1B, SUMO2, ANXA6, TRIM28, MAP2K5, IL23A, SPHK1, ADORA1, SCGB1A1, ESR2, NDUFA13, TNFSF12, DMP1, TGFB3, JAG2, APOC3, CXCL10, NOTCH2, GFI1, COL1A1, F7, NKX2-1, NPC1, PLK4, NOG, RETNLB, BAK1, CD5, TLR9, RPS6KB2, SLA2, IFNAR1, ACAT2, PROM1, TBXT, FN1, SFRP2, ZBTB7B, HOXC8, MMP12, SAMSN1, TP63, TRAF3IP2, TNFRSF4, SASH1, ITGB3, ERVW-1, CLEC7A, IGFBP7, ALOX15, PTH, HGF, MAP3K1, L1CAM, CLEC11A, SERPINE1, FOXC2, ISG15, USP7, PLAU, FGF13, LPAR2, GJA1, CACTIN, ADORA2A, IRF3, ADIPOQ, ADAM17, ITGB2, ABL2, IL6ST, GIT1, ZNF202, SFTPA1, TXNDC2, KLRB1, EPO, EIF4B, CC2D1A, GPNMB, ZNF217, FGFR2, TNFSF11, NODAL, TNFRSF8, TP73, IL10, HSPG2, NFATC1, SERPINH1, L3MBTL1, IL22, SERPING1, PCYT1A, GBP2, PRF1, HCST, GNA14, SRF, ADAM15, BECN1, RUNX3, ITGA5, HPSE, LRP1, NR4A2, SMAD6, PRKAB1, SPP1, CD209, NEK6, FECH, ADAMTS9, NFKB2, TLR3, TNFRSF12A, PRCP, TMBIM1, IFNA17, CHI3L1, RCAN1, SPHK2, TJP1, TFAP2C, YBX1, IGF2BP1, JUN, MIF, RC3H1, LITAF, ZNF384, PSMB10, FGF16, RAB10, IRF5, NAB2, NFKBIA, ELN, DNAJA1, RPRD1A, ZNF385B, GNLY, DDT, CXCL8, IRF7, SYK, COL9A1, IKBKE, NOTCH3, EZR, PRSS2, FBN1, ANXA2, DGKA, TBX5, IARS1, DNASE2, TP53, B2M, ITGAM, KEAP1, MAVS, AHR, HAS2, HYOU1, TLR2, PODXL, ZNF350, ITIH4, CYP27B1, STAT5A, LTF, DSP, JAK3, GADD45B, IL17A, SKIL, TLR1, NLRP3, STX12, CHUK, ULBP2, PLP2, NPPB, INHBB, NDST2, HMOX1, NR3C2, S100A14, ITGA11, GMFG, DOCK8, FCER1A, KRT17, TYROBP, AGER, JAK2, NEFH, TLR6, VIPAS39, TAC4, PTK2B, AP2A1, PIM2, RBPJ, DOK1, THBS1, CYP4A11, WWP2, IFNE, PDCD5, MMP2, CNR1, NLRC3, VAV1, TCF3, CCL1, BRAF, HOXD3, RBM8A, CCR5, PNPT1, TGFBR2, DUSP1, GNA15, TSC22D1, RUNX1, BRD2, CX3CL1, PAX7, MAP3K7, MMP1, ERN1, POU2F1, CD200, KLF4, IL32, LIMA1, IL17D, FBXW7, JUND, MUC2, SLC22A3, CREB1, TXNDC5, THRB, PPIF, MAPK8, CR1L, NFATC4, F10, TIMP1, EFEMP2, CDKN2A, LAMC2, IL4, VHL, SMPD1, ETS1, FYN, YY1, FFAR2, SLC2A1, PDCD1, ETV4, HSD11B1, IL36RN, PECAM1, PTGS2, CYP1A1, POU5F1, SCARA3, EPHB6, PIN1, EPHA2, SEMA3F, IRF2, CYP1B1, MYBBP1A, CD300C, FBLN2, IFNLR1, NR4A1, AGTR1, ALG10, ITGAV, HSPD1, CXCR4, SPTLC2, RECK, SPOCK1, PTPRC, ZMPSTE24, FGFR4, IL18, PLA2G5, BCL6, GH1, TFAP2D, CEBPE, IL36A, ICAM1, HDGF, ZFP64, PAF1, PROS1, CD300LD, SOX2, PRKAA1, CD38, TSC1, RAF1, MAPK11, PLAUR, PPARA, MSLN, AKAP13, IRAK3, VEGFA, IL1B, CIP2A, TWIST1, LTBP1, IL2, DERL1, HOXA10, NOTCH4, FOXL1, MICA, ITK, HOXA9, UCN, ACE2, MITF, EGFR, PFN1, PRKAA2, LOXL2, TRIM8, IFNK, CNOT7, EIF4EBP1, NEK7, LGALS4, CTNNAL1, SCX, TIMP3, IRAK4, ICOS, IFNW1, SLC16A3, CREBBP, ELAVL1, CDK9, CCN1, AR, GLIS2, CHD3, CREB3L1, URI1, CSF2, SMARCD3, CAMP, ABCA1, PROC, CAT, USP6, TNFSF13B, ADAMTS1, PDGFC, ARRB1, BIRC5, TGFBR1, RBM5, IL17B, ETV6, OTX2, BAX, TET2, TNIP3, OGA, HNRNPA2B1, GATA3, IBSP, GNMT, LILRB4, DICER1, CCL20, CASP10, IFNL1, SUMO3, SELPLG, IFNA5, KCNK2, COL2A1, CAPN1, TNNI3, CYP2R1, MAP2K1, ID3, NACA, NFATC3, ALG6, CD14, LEPR, TNFRSF11B, STAT4, SMO, BST2, TAT, IL6R, VAV2, ADCYAP1, CEBPB, TICAM1, PREB, FABP5, RHOA, MRTFA, MAPK1, ST14, PTHLH, BCL11B, PLA2G4A, TNFRSF1A, ACSL1, PIM1, PELI2, ADRB1, PLCL2, KDR, BUD23, PF4, TNFSF10, MAPK13, LPAR3, IL33, MYOC, MAPKAP1, TFAP2A, STAT2, THY1, PLP1, RNASEH2B, PGK1, STING1, EIF2AK2, VDR, P2RY1, AGTR2, TNFRSF6B, MYD88, ACOD1, ITGA3, HLA-C, CTBP1, CTSS, KLK5, NLRX1, IKBKG, FMOD, STAT5B, CALR, PRKACA, ELF3, PRKCD, SPRY2, MEF2D, IFNA6, APBB2, GLI1, CCNA1, ITGA4, LPIN2, SEMA4A, F3, ASGR1, NFATC2, CXCL2, IL21, ZC3HAV1, COL4A3, KDM6B, RNASE2, IL9R, SERPINB3, RETN, UBA7, OSM, TANK, RAC2, CDH1, FPR1, IHH, LRRC32, ZBP1, RASGRF1, CD163, SOCS3, WWOX, SUMO1, CEACAM1, NCOA2, SCARB1, CPB2, ID1, IFNB1, DNM2, ITGA1, TNFRSF14, ALG8, ALB, ANGPT2, AIRE, ADRA1D, LSS, HAND2, CTBP2, PRKCB, CASP1, TRPV4, NGF, CABIN1, STAR, DNAH8, LDLR, WWTR1, RIPK1, FAM3B, STAT1, B4GALNT2, MOG, EGFL7, RELA, ING4, LGALS3, S100A9, IL12A, IFNA8, NTN4, LAMA1, PDCD4, TLR4, ADAM10, PSEN1, PLAAT4, PAPPA, EGR2, NQO2, ATF3, RFX5, MKX, VIPR1, CXCL6, RRM2, NR3C1, CARD11, MAP2K4, WT1, CYP2J2, FAT1, IRS1, PLG, FKBP8, DPP4, SPRY1, F2, MBD2, TUT4, IRF4, GDF2, TEK, JAM2, EDN1, TFEC, MAPK8IP1, TNFSF18, BAG4, NAMPT, A4GALT, EPAS1, TRIM21, C3, RSPO3, ELANE, TSC22D3, ACAT1, ITGB4, ATXN3, FOXP3, IL1R1, PDX1, ADM, BSCL2, PTGS1, RYK, MRGPRX2, CEACAM5, LUM, CLDN7, GATA2, FGF2, ADORA2B, PLEC, MEF2C, GDF5, SNAI2, SOD2, MAPK14, GPS2, NUCB2, TCF20, CLU, RORA, CD86, AIMP1, SHH, MIA, AGR2, IFNA7, VLDLR, MYCN, AEBP1, CORT, EGR1, LOXL1, PRKG1, IRF1, RPSA, TBK1, HBB, CYP27A1, MTTP, ITGB6, AGXT, NKX2-3, RNF216, ASH1L, TGFA, CSF1, RELB, ANXA1, IL12B, IFIT1, TLR5, FKRP, BMP4, CALCA, GATA4, CXCL3, CCL3L3, SARM1, BANF1, IFIH1, SP1, GPX4, SLC39A13, ADAMTS12, KRT5, DSPP, PTEN, ADAMTS5, DCN, IFNAR2, MAPK9, PRKAG3, ERBB4, TAF4B, LTB4R, TPST1, VTN, ACKR3, MAP3K14, MRTFB, LIPG, PLAT, ERBB2, EYA4, RAET1E, MLST8, CXCL9, C3AR1, TNFRSF10B, NCR1, LPAR1, NEUROG1, IL11RA, IL17RB, CD70, ITGA2, CD40, IL27, IL18RAP, LGR4, BCL3, ZNF281, LCK, PRMT2, RNASE1, TXNIP, OLR1, REN, MBP, CD244, FGF3, FKBP1A, IL13, IKZF1, ESR1, GAB1, BIN1, SPON2, GALNT6, TNK1, DDR2, GLI2, ADAMTSL4, IRAK1, RARG, KLK8, TNFRSF11A, CCL3, LRPAP1, HTRA1, NRG1, SF1, SH2D3C, SCARA5, DEPTOR, ZDHHC7, HRG, TRAF3, DGKZ, FABP4, CD46, PLAG1, MKNK2, VGLL3, APP, SIGLEC1, IL15, MMP8
